Paper: PMC13796617
Gene lists read by software from the paper's tables and supplementary files (Rummagene). Names were converted to human gene symbols, whatever the organism studied; row order is not kept.

Column: 277_2026_7180_MOESM1_ESM.docx-5-Gene_symbol
Genes (41): GALNT5, RAP1GAP, RNF14, ANK1, RAB3IL1, FOXO4, SPTB, ALDH5A1, FKBP8, TRAK2, GATA1, PRDX2, SLC2A4, LRRN2, RHD, SEC14L4, SLC6A9, BCL2L1, FRMD4A, NATD1, FHDC1, SMIM1, SOX6, CMPK2, OSBP2, SPTA1, EPB41, ST6GALNAC4, CMTM2, UBE2O, TMEM158, TAL1, RHCE, DYRK3, TMCC2, HAS1, ACHE, FECH, GMPR, KLF1, CEP55
